Paper: PMC6225866
Source: Rummagene, which extracts columns of genes from supplementary tables. Genes are given as human symbols even where the study used another organism, and not in the table's order.

Column: 12920_2017_295_MOESM3_ESM.xlsx-Sheet1-Ensembl_Gene_ID
Caption: We observed 27,885 expressed genes, including 14,866 protein coding genes, **3**  Comparison of log fold changes in 50 differentially expressed genes that overlap Huan et al. 2016. All 50 genes have a consistent direction of effect. (XLSX 11 kb)
Genes (48): MYOF RASGRP3 GORASP1 JAK2 TMEM123 LRRN3 P2RY6 CPOX LPAR6 CLEC10A GFRA2 USP18 ADAM23 SLC44A1 ASGR2 EPHA4 RGL1 MMRN1 CLDND1 SFXN1 FPR3 EIF2AK1 RNF144A FCER1A BBOF1 CDKN1C PID1 MAP3K20 GBP4 SAMSN1 DSC2 CST3 DDIAS LYPD2 STAB1 EPB41L3 PATJ MGAT3 TPPP3 KIT FUCA1 SASH1 COCH BIVM MGST1 RCBTB2 GPR15 CCR8

Column: 12920_2017_295_MOESM3_ESM.xlsx-Sheet1-Gene_Symbol
Genes (49): CDKN1C MGST1 STAB1 USP18 BIVM RNF144A PATJ FUCA1 CLEC10A CPOX CCR8 RGL1 GFRA2 EPB41L3 CLDND1 SASH1 P2RY6 ADAM23 LPAR6 PID1 EPHA4 PRRC2B SFXN1 GORASP1 MMRN1 LRRN3 RCBTB2 CST3 ASGR2 FPR3 BBOF1 JAK2 EIF2AK1 RASGRP3 MYOF TPPP3 KIT MGAT3 IGSF9B DSC2 COCH LYPD2 GBP4 FCER1A GPR15 TMEM123 SLC44A1 SAMSN1 DDIAS

Column: 12920_2017_295_MOESM7_ESM.xlsx-Sheet1-Ensembl_Gene_ID
Caption: To assess if the 1**7**  Differentially expressed genes in current versus former smokers (adjusted p-value <0.05) that are nominally significant (p < 0.05) in differential expression analysis of current smokers who had smoked within the last 2 h (n = 93) versus those who had not (n = 136). A total of 34 genes (20.5%) showed nominal significance in the acute smoking analysis. Secondary analysis adjusted for smoking intensity (i.e. average number of cigarettes smoked per day) yielded similar results. logFC = log2 fold change. AS = acute smoking. CS = current smoking. * = Adjusted for smoking intensity (average cigarettes per day). Bolded p-values are statistically significant after Bonferroni correction for 171 tests (XLSX 13 kb)
Genes (30): SAMSN1 MTHFD2 LYPD2 GFRA2 GUCY1B1 FPR3 GAB2 NRP1 SIGLEC1 AHRR MRC1 JAK2 MMRN1 P2RY6 CPOX PID1 PLOD2 EPB41L3 TBC1D12 CST3 PF4 MTARC2 FUCA1 P2RY2 MYOF EPHA4 CTTNBP2 RGL1 SEMA6B SLC7A11

Column: 12920_2017_295_MOESM7_ESM.xlsx-Sheet1-Gene_Symbol
Genes (30): CTTNBP2 SEMA6B EPB41L3 P2RY2 MMRN1 SIGLEC1 CPOX MYOF CST3 AHRR PF4 P2RY6 MRC1 EPHA4 FPR3 RGL1 NRP1 TBC1D12 GUCY1B1 JAK2 PRRC2B GFRA2 MTHFD2 PID1 SLC7A11 PLOD2 GAB2 FUCA1 SAMSN1 LYPD2

Column: 12920_2017_295_MOESM2_ESM.xlsx-Sheet1-Ensembl_Gene_ID
Caption: We observed **2**  Genes differentially expressed (adjusted p-value <0.05) between current and former smokers (n = 171). Analysis adjusted for age, race, gender, pack-years of smoking history, monocyte percentage, lymphocyte percentage, eosinophil percentage, neutrophil percentage, library construction batch, and surrogate variables. (XLSX 28 kb)
Genes (150): BIVM THRB SHISA5 SASH1 SEMA3A ARHGAP12 KIAA1958 GPBP1L1 RASGRP3 NRP1 CCT5 HSH2D CPEB2 EPHA4 ENHO MRC1 AGO2 PLOD2 DSC2 RNF144A DTX1 MS4A3 CA8 IFIH1 PPM1K PID1 STAB1 LRRN3 HDC JAK2 NRXN2 SLC7A11 GCH1 PHF11 BBOF1 PBX1 CCR8 PTGER3 SEMA6B CPOX ITGAL AKAP12 AHRR CLDND1 MTHFD2 SLC44A1 MTARC2 DHX58 IFIT5 GUCY1B1 MIDEAS EIF2AK2 MS4A2 IFIT2 TMEM138 GFRA2 RIGI SACK1F GORASP1 NFE2L2 TMEM140 POFUT1 RGL1 MGAT3 CTTNBP2 DDIAS EIF2AK1 EHF SEMA3C USP18 MAP3K20 RICTOR P2RY2 P2RY6 FPR3 SLC45A3 LYNX1 MYD88 GATA2 FCER1A CDKN1C GBP4 CST3 IL12RB1 ASGR2 SMAD3 DTNA CADM1 RNF213 LPAR6 PATJ KLF4 DENND2C CXCR4 MMRN1 IRF7 ENPP3 RCBTB2 MICAL3 AK8 ENAM GCSAML TUT4 TNFSF13B SIGLEC1 GCNT4 ZCCHC3 GAB2 WDR49 TMEM123 CPA3 COCH MMD SFXN1 GPR15 PF4 MYOF CLEC10A CROCC2 HRH4 RAB11A FUCA1 ACO1 ISG15 MX2 PLSCR1 RHEB NAV2 DOCK4 TCP1 DDX60L GPR25 KIT PTGFRN LYPD2 ZCCHC2 S100A11 ATP8B4 EPB41L3 HERC6 TBC1D12 ADAM23 TPPP3 TMUB2 BRD2 SAMSN1 XYLT1 PMP22 SP100 MGST1

Column: 12920_2017_295_MOESM2_ESM.xlsx-Sheet1-Gene_Symbol
Genes (150): ARHGAP12 LRRN3 GATA2 PMP22 PLOD2 DDIAS CXCR4 RAB11A TMEM138 TMEM140 CPEB2 MGAT3 SP100 PID1 SLC44A1 IL12RB1 GPBP1L1 SEMA3C AK8 FCER1A ZCCHC2 PATJ ENHO PTGER3 EIF2AK1 NRXN2 FPR3 TNFSF13B TMEM123 RHEB XYLT1 WDR49 NFE2L2 GBP4 IFIT5 PRRC2B TBC1D12 KIT ATP8B4 MX2 TUT4 HDC MYD88 SFXN1 PTGFRN TPPP3 CST3 GPR25 DOCK4 IFIT2 GAB2 MS4A2 AGO2 IFIH1 KLF4 TMUB2 EPHA4 MICAL3 SLC7A11 MYOF ZCCHC3 GPR15 CCR8 EIF2AK2 MRC1 SLC45A3 CPOX IRF7 GCH1 CLEC10A CADM1 COCH CPA3 RICTOR THRB EPB41L3 CROCC2 HERC6 LYNX1 GCSAML EHF LPAR6 ADAM23 BBOF1 PLSCR1 SAMSN1 JAK2 DSC2 POFUT1 SEMA3A IGSF9B GCNT4 PHF11 DTNA LYPD2 DHX58 PBX1 PF4 RNF213 CA8 ENPP3 FUCA1 SACK1F P2RY2 NAV2 KIAA1958 STAB1 AHRR ACO1 ASGR2 S100A11 SEMA6B CDKN1C DENND2C MIDEAS PPM1K ISG15 SASH1 MGST1 GFRA2 P2RY6 MMD USP18 ITGAL RGL1 CTTNBP2 DDX60L GORASP1 RIGI AKAP12 HSH2D HRH4 MS4A3 CLDND1 RNF144A CCT5 RCBTB2 SMAD3 DTX1 BIVM RASGRP3 TCP1 GUCY1B1 MTHFD2 BRD2 NRP1 MMRN1 ENAM SIGLEC1 SHISA5

Column: 12920_2017_Article_295.nxml--Gene_Symbol
Caption: In total, 9 exons in 8 genes showed significant DEU (Table **3**)  Differential exon usage (DEU) between current and former smokers. Significant DEU is defined as an adjusted p-value <0.05 from limma exon-based T statistic and DEXseq p-value <0.05.Gene-based P value is unadjusted from limma differential expression analysisEPS15GALNT7SASH1aAREL1UTRNMAN1A2LRRN3aERAP1
Genes (8): ERAP1 MAN1A2 GALNT7 AREL1 UTRN EPS15 LRRN3 SASH1
